Gene lists read by software from the paper's tables and supplementary files (Rummagene). Names were converted to human gene symbols, whatever the organism studied; row order is not kept.

Genes (69): ACAA1, ACADL, ACADM, ACOX1, ACOX2, ACOX3, ACSL1, ACSL3, ACSL4, ACSL5, ACSL6, ADIPOQ, ANGPTL4, APOA1, APOA2, APOA5, APOC3, AQP7, CD36, CPT1A, CPT1B, CPT1C, CPT2, CYP27A1, CYP4A11, CYP4A22, CYP7A1, CYP8B1, DBI, EHHADH, FABP1, FABP2, FABP3, FABP4, FABP5, FABP6, FABP7, FADS2, GK, GK2, HMGCS2, ILK, LPL, ME1, MMP1, NR1H3, OLR1, PCK1, PCK2, PDPK1, PLIN1, PLTP, PPARA, PPARD, PPARG, RXRA, RXRB, RXRG, SCD, SCD5, SCP2, SLC27A1, SLC27A2, SLC27A4, SLC27A5, SLC27A6, SORBS1, UBC, UCP1
Column: 5572258.f3.docx-0-Gene_Symbol
Caption: Supplementary Table S1: specific details about the PPAR-related gene investigated in this study  Click here for additional data file

Paper: PMC8777464
